Gene lists read by software from the paper's tables and supplementary files (Rummagene). Names were converted to human gene symbols, whatever the organism studied; row order is not kept.

Genes (8): AKT1, BRAF, CDK4, CDKN2A, NF1, NRAS, TERT, TP53
Column: pharmaceutics-14-02004.nxml--Gene_and

Paper: PMC9607275
